Paper: PMC6938343
Gene lists read by software from the paper's tables and supplementary files (Rummagene). Names were converted to human gene symbols, whatever the organism studied; row order is not kept.

Column: pone.0226771.s003.xlsx-Expanded_Pleio_csv-Unnamed_16
Caption: distinct phenotype classes with the same direction of effect within a given phenotype class (**S3 Table**)  Significant PheWAS tests of association for the Population Architecture using Genomics and Epidemiology (PAGE) I study in African Americans.After significance threshold filtering and phenotype class binning, we identified 133 SNPs associated with two or more distinct phenotype classes with the same direction of effect within a given phenotype class. For each of these PheWAS-identified variants, we give the SNP (rs number, chromosome, position), the number and name of PAGE studies with significant results, the phenotypes associated, the statistics (p-values, betas, standard errors), sample size, coded allele and allele frequency, reason why the variant was assayed by the Metabochip, and nearest genes.(XLSX)  Click here for additional data file
Genes (35): ADARB2 APBB1IP APOE ASH1L ATP1A4 CCDC63 CDKAL1 CELSR2 CHD9 CNNM2 DOCK7 ELAPOR1 IDE ITFG1 JAZF1 LDLR LMX1A MTMR11 NCR3LG1 NECTIN2 NOS1AP NPC1L1 NRXN1 OLFML2B PCSK9 PHACTR1 PTPRC RBKS RNF144A SORT1 SPARC STX1A TLL2 TOMM40 UBQLN4

Column: pone.0226771.s003.xlsx-Expanded_Pleio_csv-Unnamed_19
Genes (42): ANGPTL3 APOB APOC1 APOE ATOX1 C1orf105 CASQ1 DDX56 ESM1 GPNMB KCNJ11 KDR KIF11 LAMTOR2 LDLR LPAR3 MCL1 MMD MYL2 NOS1AP NPY NT5C2 OTUD7B PDE3A PHKB POC1B PRC1 PSMA5 PSRC1 RXRG SEC16B SLC1A1 SLC22A11 SORT1 SPATA46 SPC24 SPOCK1 SUCO TM9SF3 TOMM40 TRMT9B USP24
